Paper: PMC11296026
Source: Rummagene, which extracts columns of genes from supplementary tables. Genes are given as human symbols even where the study used another organism, and not in the table's order.

Column: main.nxml-Table_2-Male_chicken_breast_muscle_L_vs_S
Genes (8): COL3A1, COL6A2, FABP4, FHL2, FMOD, HSPA2, MUSTN1, MYBPC1

Column: main.nxml-Table_2-Unnamed_3
Genes (9): CHAD, COL3A1, COL6A2, FBN1, FMOD, FN1, HSPB9, IGLL1, MUSTN1
